Paper: PMC11077912
Source: Rummagene, which extracts columns of genes from supplementary tables. Genes are given as human symbols even where the study used another organism, and not in the table's order.

Column: iovs-65-5-8.nxml-Table_2-Antibodies
Genes (5): ROBO4, XBP1, SLIT3, DDIT3, TUBB3

Column: iovs-65-5-8.nxml-Table_4-Genes
Genes (7): ROBO1, ROBO3, SLIT3, SLIT1, SLIT2, ROBO4, ROBO2
